Source: Rummagene, which extracts columns of genes from supplementary tables. Genes are given as human symbols even where the study used another organism, and not in the table's order.

Genes (8): MUC6, MUC1, KRT7, DYNLT2, CDX2, MUC5AC, MUC4, MUC2
Column: v1.xml-Table_2-Antibody

Paper: PMC5757622
